Paper: PMC7099827
Gene lists read by software from the paper's tables and supplementary files (Rummagene). Names were converted to human gene symbols, whatever the organism studied; row order is not kept.

Column: 40164_2020_Article_161.nxml--Gene_name
Caption: AML. Different FLT3 inhibitor therapeutic agents have been developed and are summarized in Tables **1**  Gene mutation frequency and clinical implicationsFLT3NPM1CEBPARUNX1ASXL1TP53
Genes (6): TP53, ASXL1, NPM1, FLT3, CEBPA, RUNX1
